Paper: PMC8481781
Gene lists read by software from the paper's tables and supplementary files (Rummagene). Names were converted to human gene symbols, whatever the organism studied; row order is not kept.

Column: Table_1.DOCX-1-Gene
Caption: also “cell cycle (ko04110).” However, only some pathways were significantly enriched with P-values <0.05 (**Supplementary Table 6**)  Significantly enriched pathways of DEGs among groups  Click here for additional data file
Genes (10): IGFALS CMTR2 SETD4 MMACHC COL25A1 FAS LPL MRPL45 MTHFD2 ECE1
